Gene lists read by software from the paper's tables and supplementary files (Rummagene). Names were converted to human gene symbols, whatever the organism studied; row order is not kept.

Genes (22): DBH, HRG, TGFBI, HPR, MASP2, APCS, PTPRG, APOL1, ITIH2, CD5L, PRDX6, F11, A2M, ITIH1, C1S, AMBP, CFHR2, LPA, HPX, ADAMTSL4, C7, FCN3
Column: EC-24-0587.nxml-Table_1-Gene_name

Genes (106): APOC3, TIMP2, PCOLCE, LUM, ADAMTSL4, BST1, SPP2, LDHB, HABP2, SELENOP, CFD, CLU, EFEMP1, APOA4, CTSB, SERPINC1, LPA, HRNR, ICAM2, GGH, CHL1, LBP, PRDX6, CD163, LYZ, APOL1, F13B, CLEC3B, HP, ADIPOQ, KRT6A, CAMP, POSTN, SERPINA1, APOB, AFM, HPX, TF, APMAP, PRDX2, LCP1, RARRES2, A1BG, THBS4, CPB2, PRG4, PRG2, CRISP3, CFH, DBH, CNTN1, QSOX1, DAG1, C9, CFHR5, F11, F7, ECM1, TGFBI, IGFALS, COMP, ITIH2, APOA2, MASP1, MASP2, SERPINA5, PTPRG, C8A, CFHR2, F12, VNN1, C3, JCHAIN, KRT14, AMBP, F5, BCHE, LYVE1, SERPINA10, CAT, CD5L, HPR, CDH5, APOH, FCN3, VTN, APOA1, FCN2, SERPIND1, APCS, TNXB, ANG, HBB, B2M, HGFAC, C7, SAA4, INHBC, HRG, ITIH1, A2M, C1S, NCAM1, APOC4, FCGBP, C2
Column: supplementary_materials.xlsx-Table_S3-Unnamed_1

Genes (25): HPR, CFD, SERPINA1, A2M, HP, C3, SAA4, C9, C1S, B2M, MASP1, APCS, LBP, FCN3, FCN2, MASP2, CAMP, CD163, C7, CLU, CFH, CD5L, PRG2, C8A, C2
Column: supplementary_materials.xlsx-Table_S4-Table_S4_Proteins_affected_by_rFSH_and_linked_to_inflammatory_response_and_or_the_innate_immune_system_Proteins_biological_functions_is_presented

Genes (10): F5, APOB, AFM, APOA1, APOA2, VNN1, APOA4, F7, BST1, APOC3
Column: supplementary_materials.xlsx-Table_S5-Table_S5_Proteins_related_to_vitamin_metabolism_and_affected_by_rFSH_Proteins_biological_functions_is_presented

Paper: PMC11770401
